Paper: PMC5578878
Source: Rummagene, which extracts columns of genes from supplementary tables. Genes are given as human symbols even where the study used another organism, and not in the table's order.

Column: NIHMS860665-supplement-9.xlsx-Sheet1-symbol
Caption: any sample were removed from subsequent analyses. Per-sample sequencing depth metrics are listed in **Supplemental Table S6**
Genes (278): ABLIM2, ACBD5, ADAMTS1, ADAMTS13, ADAMTS16, ADAMTS18, ADAMTS2, ADAMTS5, ADAMTSL3, AGAP2, AIRE, ALK, ALX4, AMPH, AQP5, AR, ATAD3C, ATP2B2, AVPR1A, B4GALNT1, BAIAP2, BCR, BMP4, BMP8A, BNC1, C11orf87, C12orf56, C8orf48, CACNA1C, CACNA2D4, CAMK4, CARD11, CBLN2, CBLN4, CBS, CCDC88C, CDH2, CDH4, CELF4, CELSR3, CFAP100, CHL1, CHODL, CHST8, CNGA3, CNIH3, CNTN4, CNTNAP5, COL12A1, COL4A1, CPM, CPXM1, CREB3L1, CRMP1, CTNNA2, CUX2, CYYR1, DISP3, DOK5, DOK6, DPYSL4, DSCAM, EBF3, EEFSEC, EGR3, ELAVL3, ELMO1, ELN, EMX2, EPHA5, ESR1, ESRRG, EYA4, F7, FAM135B, FAM163A, FAT4, FBN1, FER1L5, FEZF2, FGF12, FGF3, FGFR2, FHL2, FLI1, FLT4, FNDC1, FOXB2, FOXC2, FOXD3, FOXF1, FOXK1, FZD10, GABBR2, GALNT13, GALNTL6, GALR2, GARNL3, GAS7, GBA3, GDF10, GDF6, GLB1L3, GLI3, GLRB, GLT1D1, GNB4, GNG7, GPC6, GPR142, GRIA2, GRIK2, GRIN2A, GUCY1A1, HLX, HOXA3, HOXC11, HOXC13, HOXC9, HPSE2, HS3ST2, HTR1E, IGDCC3, IGLON5, INPP4A, INPP5A, IRF4, IRX1, IRX4, ITPKB, JPH3, KCNA1, KCNA7, KCNAB1, KCNG1, KCNG3, KCNK9, KCNQ2, KIAA1614, KIF26B, LAMA3, LHX4, LHX8, LRFN5, LTBP2, MAP3K6, MDGA2, MEGF11, MKX, MN1, MSI2, MYOF, NCAM1, NEFL, NEK6, NEUROG1, NKX2-4, NKX2-5, NKX3-2, NKX6-1, NOTCH3, NPTX2, NPY2R, NR2E1, NR2F1, NR5A1, NRG1, NRG3, NTM, OLFML2A, ONECUT2, OTX2, PAQR9, PAX3, PAX6, PCDH10, PCDH8, PCSK2, PDE10A, PGLYRP2, PHACTR1, PLXNA4, PLXNB2, PNPLA2, PPP2R2B, PRDM14, PRDM16, PTPRN2, PTPRU, PXDN, PYY, RAB11FIP4, RAB6C, RALYL, RASGEF1A, RAX, RGS12, RGS20, RGS6, RGS7BP, RIMS1, RNFT1, RORB, RPL3L, RPRM, RPS6KA2, RSPH10B2, RTN4RL1, RYR2, RYR3, SEPTIN9, SERTM1, SFRP1, SH2D4B, SHISA2, SIK1, SLC12A5, SLC13A3, SLC24A4, SLC2A7, SLC35F1, SLC4A5, SLC6A17, SLC7A14, SLC8A2, SLIT2, SLITRK2, SOBP, SORCS3, SOX1, SOX11, SOX21, SPRED3, ST8SIA5, SYCP2L, SYN3, SYNE1, SYT3, SYTL1, TAFA4, TBX18, TBX5, TCEA2, TCERG1L, TCF7L1, TENM2, TESC, TFAP2A, TFPI, TIMP2, TMEM108, TMEM132C, TMEM132D, TMEM132E, TMEM200C, TRIM67, TRPC6, TSHZ3, TSPYL5, TWIST2, ULBP1, UNC5D, UNCX, USHBP1, USP44, VAX1, VSTM2B, VSX2, WDFY1, ZDHHC14, ZDHHC22, ZEB2, ZFR2, ZNF177, ZNF469, ZNF521, ZNF536, ZNF541

Column: NIHMS860665-supplement-6.xlsx-Sheet1-symbol
Caption: the Molecular Signatures Database (Broad Institute, Cambridge, MA) 21; GSEA results are summarized in **Supplemental Table S3**
Genes (386): ABLIM2, ABTB2, ABTB3, ACBD5, ACTL6B, ADAM33, ADAMTS1, ADAMTS13, ADAMTS16, ADAMTS18, ADAMTS2, ADAMTS5, ADAMTSL3, AGAP2, AIRE, ALK, ALX4, AMPH, ANGPTL6, ANKRD34C, AQP5, AR, ARHGAP35, ARHGEF18, ARID3A, ATAD3C, ATG4D, ATP2B2, AVPR1A, B4GALNT1, BAIAP2, BANP, BCR, BMP4, BMP8A, BNC1, BOC, C11orf87, C12orf56, C8orf48, CACNA1C, CACNA2D4, CAMK4, CARD11, CARMIL2, CBFA2T2, CBLC, CBLN2, CBLN4, CBS, CCDC88C, CCDC93, CD5, CDCP1, CDH11, CDH2, CDH4, CELF4, CELSR3, CEP170B, CFAP100, CHL1, CHODL, CHST8, CLIP2, CNGA3, CNIH3, CNTN4, CNTNAP5, COL12A1, COL28A1, COL4A1, COL5A1, COX5A, CPM, CPNE7, CPXM1, CREB3L1, CRMP1, CRYZL1, CTNNA2, CUX2, CYP2D6, CYP7B1, CYYR1, DHODH, DISP3, DNAH1, DNM2, DOK5, DOK6, DPYSL4, DSCAM, DSCAML1, DUSP4, EBF3, EEFSEC, EGR3, ELAVL3, ELMO1, ELN, EMB, EMX2, EPHA10, EPHA5, ESR1, ESRRG, EXOC3L2, EYA2, EYA4, F7, FAM107B, FAM135B, FAM163A, FAT4, FBN1, FBXO24, FER1L5, FEZF2, FGF12, FGF3, FGFR2, FHL2, FLI1, FLT4, FNDC1, FOXB2, FOXC2, FOXD3, FOXF1, FOXK1, FTO, FZD10, GABBR2, GALNT13, GALNTL6, GALR2, GARNL3, GAS7, GBA3, GDF10, GDF6, GLB1L3, GLI3, GLRB, GLT1D1, GNB1, GNB4, GNG7, GPC6, GPR142, GRIA2, GRIK2, GRIN2A, GTF2IRD1, GUCY1A1, HLX, HOXA3, HOXC10, HOXC11, HOXC13, HOXC9, HPSE2, HS3ST2, HTR1E, ICAM1, ID4, IFFO1, IGDCC3, IGFALS, IGLON5, IL17REL, INIP, INPP4A, INPP5A, INPPL1, INSR, IRF4, IRX1, IRX4, ITM2C, ITPKB, JARID2, JPH3, KCNA1, KCNA7, KCNAB1, KCNG1, KCNG3, KCNK5, KCNK9, KCNQ1, KCNQ2, KDM4B, KIAA1614, KIF26B, KRTAP17-1, L1TD1, LAMA3, LDB3, LETM2, LHX4, LHX8, LLGL2, LRFN5, LRRC4B, LTBP2, MAP2K5, MAP3K6, MAPK8IP2, MDGA2, MEGF11, MICAL3, MICALL1, MKX, MMP15, MN1, MSI2, MSX2, MYOF, MYT1L, NACC2, NCAM1, NDUFA8, NEFL, NEK6, NEUROG1, NKX2-3, NKX2-4, NKX2-5, NKX3-2, NKX6-1, NOC2L, NOTCH1, NOTCH3, NPTX2, NPY2R, NR2E1, NR2F1, NR5A1, NRG1, NRG3, NTM, NUP153, OLFML2A, ONECUT2, OPCML, OTX2, OVOL2, PAPLN, PAQR9, PARM1, PAX3, PAX6, PCDH10, PCDH8, PCSK2, PDE10A, PDGFA, PGLYRP2, PHACTR1, PIGU, PIK3R1, PLEKHG5, PLXNA4, PLXNB2, PNPLA2, POC1A, PPP2R2B, PRDM14, PRDM16, PRDM2, PRKCE, PTGIS, PTPRN2, PTPRT, PTPRU, PXDN, PYY, RAB11FIP4, RAB6C, RALYL, RASGEF1A, RAX, RGS12, RGS20, RGS6, RGS7BP, RIMS1, RNFT1, RORB, RPL3L, RPRM, RPS6KA2, RSPH10B2, RTN4RL1, RYR2, RYR3, SDK1, SEPTIN9, SERTM1, SFRP1, SFRP4, SH2D4B, SH3GL1, SHISA2, SIAH2, SIK1, SLC12A5, SLC13A3, SLC19A1, SLC24A4, SLC2A7, SLC35F1, SLC4A5, SLC6A17, SLC6A5, SLC7A14, SLC8A2, SLIT2, SLITRK2, SNRPN, SOBP, SORCS3, SOX1, SOX11, SOX21, SPRED3, ST3GAL3, ST6GALNAC4, ST8SIA5, SYCP2L, SYN3, SYNE1, SYT3, SYTL1, TAFA4, TBC1D22A, TBX18, TBX5, TCEA2, TCERG1L, TCF7L1, TENM2, TESC, TFAP2A, TFPI, TIMP2, TMEM108, TMEM120B, TMEM132C, TMEM132D, TMEM132E, TMEM200C, TNXB, TOX2, TRAPPC9, TRIM67, TRPC6, TSHZ3, TSPAN18, TSPYL5, TWIST2, ULBP1, UNC5D, UNCX, USHBP1, USP44, VAX1, VSTM2B, VSX2, WDFY1, WNK2, XKR4, ZAR1, ZBTB12, ZCCHC14, ZDHHC14, ZDHHC22, ZEB2, ZFR2, ZNF177, ZNF469, ZNF521, ZNF536, ZNF541
